Paper: PMC6519136
Source: Rummagene, which extracts columns of genes from supplementary tables. Genes are given as human symbols even where the study used another organism, and not in the table's order.

Column: v1.xml-Table_1-A
Genes (19): A2M, ABCA7, ACE, APOE, BDNF, BIN1, CD2AP, CD33, CLU, CR1, IL1B, IL6, MAPT, MS4A4E, MS4A6A, MTHFR, PICALM, SLC6A4, SORL1

Column: v1.xml-Table_1-B
Genes (20): ABCB1, BRAF, BRCA1, BRCA2, CYP1A1, EGFR, ERCC1, ERCC2, GSTM1, GSTP1, GSTT1, IL10, KRAS, NAT2, PIK3CA, TNF, TP53, VEGFA, XRCC1, XRCC3
